Paper: PMC9553944
Source: Rummagene, which extracts columns of genes from supplementary tables. Genes are given as human symbols even where the study used another organism, and not in the table's order.

Column: 41467_2022_33510_MOESM4_ESM.xlsx-Supplementary_Data_4-Unnamed_10
Caption: quality control, variant calling, and calculated the relatedness of population structures of Freeze 8 data**1**  Supplementary Data 1-20
Genes (148): ABCA1 ABCA5 ABCG8 ABO ACD ALDH1A2 ANGPTL4 ANKDD1B APOA1 APOA4 APOA5 APOB APOC1 APOC3 APOC4 APOE ATXN7L2 BABAM2 BACE1 BAZ1B BCAM BCL3 BLOC1S3 BUD13 C19orf38 CBLC CD300LG CD36 CELSR2 CEP164 CERT1 CETP CILP2 CLPTM1 COBLL1 COL18A1 CREB3L2 CTCF DHODH DHX38 DNAH11 DNM2 DOCK6 DOCK7 DPEP2 DUS2 EIF3J ELAPOR1 FADS1 FADS2 FRMD5 FUT2 GALNT2 GAS6 GATA4 GATAD2A GCKR GTF3C2 HAPLN4 HERPUD1 HMGCR HNF4A HSF4 IFT172 IGF2R IGSF23 ILF3 INTS10 IRF2BP1 JMJD1C KANK2 LDLR LIPC LIPG LPA LPIN3 LPL MACO1 MAPDA MARK4 MAU2 MLXIPL MT1E MT1X MYBPHL MYLIP MYO1F MYO5B NALF1 NCAN NECTIN2 NLRC5 NUP93 PAFAH1B2 PBX4 PCSK7 PCSK9 PGS1 PKD1L3 PLTP PPM1G PPP1R13L PRMT7 PSKH1 PSRC1 QTRT1 RANBP10 RASIP1 RELB RNF111 RNF214 SCARB1 SEMA3C SIK3 SLC12A3 SLC12A4 SLC22A1 SLC4A1AP SLC5A6 SMARCA4 SMPD3 SNX13 SORT1 SPATA31H1 SPC24 SPG11 ST3GAL4 SUGP1 TIMD4 TM6SF2 TMEM258 TMEM61 TOMM40 TOP1 TP53BP1 TRIM5 TSNAXIP1 TTC39B UBR1 USP1 USP24 UVRAG VEGFA YIPF2 ZHX3 ZNF101 ZNF512 ZPR1

Column: 41467_2022_33510_MOESM4_ESM.xlsx-Supplementary_Data_7-Unnamed_3
Caption: quality control, variant calling, and calculated the relatedness of population structures of Freeze 8 data**1**  Supplementary Data 1-20
Genes (7): ANKFN1 ATP8A2 B4GALT1 CABIN1 CPED1 CREB3 SUGP2

Column: 41467_2022_33510_MOESM4_ESM.xlsx-Supplementary_Data_12-Unnamed_1
Caption: quality control, variant calling, and calculated the relatedness of population structures of Freeze 8 data**1**  Supplementary Data 1-20
Genes (34): ABCA1 ABCG5 ANGPTL8 APOA4 APOA5 APOB APOC3 APOE BCL3 CD300LG CD36 CDC37 CELSR2 CETP COL18A1 GAS6 GCKR LCAT LDLR LIPC LIPG LPA LPL NECTIN2 NPC1L1 PAFAH1B2 PCSK7 PCSK9 RFC2 SCARB1 SLC12A3 SMARCA4 TM6SF2 TRAPPC6A

Column: 41467_2022_33510_MOESM4_ESM.xlsx-Supplementary_Data_13-Unnamed_1
Caption: quality control, variant calling, and calculated the relatedness of population structures of Freeze 8 data**1**  Supplementary Data 1-20
Genes (58): APOA1 APOA4 APOA5 APOB APOC1 APOC2 APOC3 APOC4 APOE BACE1 BCAM BCL3 BSND CBLC CETP CLASRP COL18A1 DUS2 DYM EHD3 ELMO3 GEMIN7 GFOD2 HBB HERPUD1 IGSF23 ILF3 KEAP1 LCAT LDLR MGST1 NECTIN2 NIPSNAP3A NLRC5 PAFAH1B2 PCSK9 PLA2G15 POLR1G PPP1R37 PRMT7 PSKH1 QTRT1 RELB SCARB1 SEMA3C SIDT2 SLC12A4 SLC22A3 SLC44A2 SMARCA4 SPC24 TIMM29 TMEM61 TOMM40 TTC22 ZNF296 ZNF441 ZPR1

Column: 41467_2022_33510_MOESM4_ESM.xlsx-Supplementary_Data_14-Unnamed_1
Caption: quality control, variant calling, and calculated the relatedness of population structures of Freeze 8 data**1**  Supplementary Data 1-20
Genes (21): ABCA1 ABCG5 ANGPTL8 APOA5 APOB APOC3 APOE CD300LG CD36 CETP GAS6 GCKR LCAT LDLR LIPC LPL NPC1L1 PCSK9 RFC2 SCARB1 TM6SF2

Column: 41467_2022_33510_MOESM4_ESM.xlsx-Supplementary_Data_15-Unnamed_1
Caption: quality control, variant calling, and calculated the relatedness of population structures of Freeze 8 data**1**  Supplementary Data 1-20
Genes (13): APOA1 APOA5 APOB APOC3 APOE CETP EHD3 GFOD2 HBB HERPUD1 LDLR PCSK9 SPC24

Column: 41467_2022_33510_MOESM4_ESM.xlsx-Supplementary_Data_16-Unnamed_14
Caption: quality control, variant calling, and calculated the relatedness of population structures of Freeze 8 data**1**  Supplementary Data 1-20
Genes (7): APOC3 CETP LDLR LPA PCSK9 TM6SF2 TOMM40

Column: 41467_2022_33510_MOESM4_ESM.xlsx-Supplementary_Data_19-Unnamed_1; 41467_2022_33510_MOESM4_ESM.xlsx-Supplementary_Data_19-Unnamed_7; 41467_2022_33510_MOESM4_ESM.xlsx-Supplementary_Data_19-Unnamed_16; 41467_2022_33510_MOESM4_ESM.xlsx-Supplementary_Data_19-Unnamed_25
Caption: quality control, variant calling, and calculated the relatedness of population structures of Freeze 8 data**1**  Supplementary Data 1-20
Genes (22): ABCA1 ABCG5 ABCG8 ANGPTL3 ANGPTL4 APOA1 APOA5 APOB APOC2 APOC3 APOE CETP GPIHBP1 LCAT LDLR LDLRAP1 LIPC LIPG LMF1 LPL PCSK9 SCARB1
